Gene lists read by software from the paper's tables and supplementary files (Rummagene). Names were converted to human gene symbols, whatever the organism studied; row order is not kept.

Genes (11): ANLN, APOD, ARMCX1, ASF1B, DSG2, GALNT3, HK2, HLF, PGM5, PTPRB, SERINC2
Column: 12885_2022_9291_MOESM13_ESM.xlsx-Supplementary_Table_S4-Unnamed_0
Caption: to detect genes significantly associated with prognosis. Totally 11 genes were screened (Supplementary Table S**4**)  Additional file 13: Supplementary Table S4. The results of univariate Cox regression analysis for screening prognostic genes significantly associated with prognosis

Genes (255): ABCA8, ABCB1, ACSS3, ACTG2, ACVRL1, ADAMTS1, ADAMTS19, ADAMTS5, ADCY4, ADGRD1, ADGRE5, ALKAL2, ANLN, AOC3, AP1M2, APOD, AQP1, AR, ARHGAP6, ARHGEF25, ARMCX1, ASF1B, ATOH8, AVPR1A, BAIAP2L1, BEX1, BHMT2, BICDL1, BICDL2, BUB1, C16orf89, CACNB2, CALCRL, CAVIN2, CBX7, CCDC184, CCL14, CCL23, CCNF, CD79B, CDC20, CDC42BPG, CDC45, CDC6, CDCA5, CDCA7, CDCA8, CDH1, CDK1, CDKN3, CDO1, CENPA, CFL2, CHRDL1, CKAP2L, CLDN4, CLDN5, CLEC14A, CMA1, CNKSR1, CNN1, CNRIP1, CRHBP, CRYBG2, CTSG, CXCL12, CYBRD1, CYYR1, DCN, DEPP1, DIPK2B, DLGAP5, DMD, DSG2, E2F7, ECRG4, EFEMP2, ELMO3, EMILIN1, EPDR1, EPN3, ERBB3, ESPL1, ESRP2, FABP3, FAM110D, FAM111B, FAM171B, FAXDC2, FEN1, FERMT2, FHL1, FKBP7, FRZB, GALNT17, GALNT3, GATA6, GINS2, GJA4, GJB3, GJB5, GLT8D2, GNG11, GPRASP1, GPRASP2, GRB7, GREB1, GSPT2, GYPC, HEPH, HEYL, HK2, HLF, HOXA11, HSD17B6, ICAM2, INMT, ITGA7, ITGB1BP2, ITM2A, JAM2, JAZF1, JPH4, JUP, KANK2, KIF18B, KIF2C, KIF4A, KLF2, KNTC1, KRT17, KRT80, KRTCAP3, LIMS2, LIN7A, LMNB1, LONRF2, LRCH2, LRRN4CL, MAGEH1, MAOB, MEOX1, MEOX2, MSRB3, NAALADL1, NACAD, NAP1L2, NAP1L3, NCAPH, NDN, NDP, NETO2, NFATC4, NHERF1, NOSTRIN, NOVA1, NR2F1, NRXN2, NUDT10, NXPH3, OAS3, ORC6, PAGE4, PAQR4, PCP4, PDE1A, PDK4, PECAM1, PGM5, PKMYT1, PLCL1, PLEK2, PLK1, PRKG1, PROM2, PRR11, PRR16, PRSS22, PRSS8, PTGER2, PTPRB, PWWP3B, PYGM, RAB3IL1, RACGAP1, RAI2, RAMP2, RAMP3, RAPGEFL1, RGN, RHOJ, RIPK4, RMI2, RNASE4, RPRM, RSPO1, RTL5, SALL1, SCN7A, SELENOM, SERINC2, SERTM2, SGCA, SHCBP1, SLC22A17, SLC2A1, SLC43A1, SLC7A3, SMIM10, SMTN, SOCS2, SPAG5, SPC24, SPC25, SRPX, STAC2, STON1, SYT1, SYTL4, TACR1, TAMALIN, TCEAL1, TCEAL2, TCEAL3, TCEAL4, TCEAL5, TCEAL6, TCEAL7, TCF23, TEDC2, TGFB1I1, TIE1, TIMELESS, TLCD1, TMEM132C, TMEM184A, TMEM200B, TMEM204, TMEM35A, TMEM47, TMSB10, TNS2, TOP2A, TROAP, TUBA1A, TUBA1C, VAMP8, VDR, VEGFD, VSTM4, WSCD2, ZCCHC12, ZNF521, ZNF853, ZWINT
Column: 12885_2022_9291_MOESM12_ESM.xlsx-S3-DEGs
Caption: the common genes between 6608 genes from differential CNVs and 788 DEGs (Supplementary Figure S**3**)  Additional file 12: Supplementary Table S3. The list of 255 common genes between genes in CNVs and DEGs

Paper: PMC8859909
